Gene lists read by software from the paper's tables and supplementary files (Rummagene). Names were converted to human gene symbols, whatever the organism studied; row order is not kept.

Genes (6): GAPDH, MT-CO2, P2RY1, NOS3, MT-CO1, PTGIS
Column: fphar-09-00255.nxml--Receptors
Caption: Table **1**  Primer informationA1A2AA3P2X1P2X4P2X7P2Y1P2Y2P2Y4P2Y6P2Y12COX1COX2PGISTxSeNOSGAPDH

Paper: PMC5879110
